Source: Rummagene, which extracts columns of genes from supplementary tables. Genes are given as human symbols even where the study used another organism, and not in the table's order.

Genes (825): ABCA5, ABCA7, ABCB11, ABCB4, ABCB6, ABCC1, ABCC10, ABCC2, ABCC3, ABCC4, ABCC5, ABCG2, ABL1, ACADL, ACKR3, ACOT8, ACTA2, ADAMTS13, ADAMTS4, ADAMTS5, ADAMTS7, ADAMTSL4, ADCY6, ADD3, ADSS2, AGT, AIFM1, AKR1B1, AKR1C2, AKT1, AKT2, AKT3, ALDH1A1, ALDH9A1, ALG8, AMACR, AMFR, ANG, ANGPT1, ANGPTL4, ANP32A, ANXA1, ANXA4, ANXA8, AOX1, APAF1, APBB1IP, APLP2, APOBEC3C, APOD, AR, AREG, ARF3, ARHGAP24, ARHGDIA, ARR3, ASPM, ATF3, ATF4, ATF5, ATP2A2, ATP6V1A, ATP7A, ATR, AURKA, AVEN, AXIN1, AXL, BAD, BAG1, BAK1, BATF3, BAX, BBC3, BBS4, BCL2, BCL2L1, BCL2L11, BCL6, BCL6B, BDNF, BECN1, BGN, BID, BIN1, BIN3, BIRC2, BIRC3, BIRC5, BMI1, BMP2, BMP4, BMP7, BRCA1, BSCL2, BTG2, BTG3, BTNL8, BUB1B, BUB3, C1QA, C1QB, C1QC, C1S, C3, C4A, CA12, CACNA2D1, CALCA, CAMK2A, CAMK2B, CAPRIN1, CASP1, CASP10, CASP12, CASP14, CASP3, CASP4, CASP5, CASP7, CASP8, CASP9, CAT, CAV1, CCAR1, CCL2, CCN1, CCN2, CCNB1, CCNB2, CCNC, CCND1, CCND2, CCNE1, CCNE2, CCNF, CCNG1, CCNG2, CCNH, CD14, CD163, CD24, CD274, CD36, CD40LG, CD46, CD47, CD68, CD74, CD83, CDA, CDC14B, CDC16, CDC20, CDC25A, CDC25C, CDC27, CDC34, CDC5L, CDC73, CDCA7, CDH11, CDH2, CDK1, CDK16, CDK2, CDK20, CDK4, CDK5R1, CDK7, CDK8, CDKN1A, CDKN1B, CDKN2C, CEACAM1, CEBPD, CENPF, CENPS, CFB, CFD, CFLAR, CHCHD3, CHEK1, CHEK2, CHFR, CHI3L1, CIDEB, CLDN3, CLEC10A, CLEC11A, CLPX, CLU, CNR2, COCH, COL11A2, COL15A1, COL17A1, COL18A1, COL1A1, COL1A2, COL20A1, COL3A1, COL4A1, COL4A2, COL5A2, COL6A1, COL6A2, COL6A3, COL7A1, COPE, COX15, COX17, CP, CPT1A, CPT1B, CPT2, CREB1, CREG1, CSF3, CTBP1, CTCF, CTNNB1, CTNND2, CTSE, CTSK, CTSL, CTSS, CTTN, CXCL1, CXCL10, CXCL14, CXCL5, CXCL8, CXCR4, CXCR6, CYBB, CYCS, CYP19A1, CYP1A1, CYP1A2, CYP27B1, CYP2C8, CYP2C9, CYP2D6, CYP2E1, CYP3A4, CYP4A22, CYP7A1, DAPK1, DBF4, DCN, DCTD, DDIT3, DDX23, DEDD, DFFA, DHCR24, DHCR7, DIABLO, DMTF1, DNASE1L3, DPYD, DSP, DST, DUSP3, DVL2, E2F1, E2F3, E2F4, E2F5, ECH1, ECM1, EEF2, EFCAB7, EFEMP1, EFNA1, EGF, EGFL6, EGFR, EHF, EIF2AK3, EIF2S1, EIF4A1, EIF5A, ELK1, ELMO3, EMP1, EMP3, ENPP2, EPCAM, EPHX2, EPO, ERBB2, ERBB3, ERBB4, ERCC5, ERN1, ESR1, ESR2, F13A1, F2, F3, FABP1, FABP3, FABP7, FADD, FAM234B, FAM3C, FANCL, FAS, FASLG, FASN, FBN1, FBXO5, FCGR1A, FCGR2B, FDFT1, FDPS, FGB, FGF2, FGF5, FGF7, FGFBP1, FGFRL1, FHL1, FIS1, FKBP1A, FKBP3, FLT1, FN1, FOSB, FRAS1, FSCN1, FSHR, FTH1, FTL, FURIN, FXYD3, G0S2, G6PC1, GADD45A, GALNT7, GAMT, GCHFR, GCKR, GFAP, GFPT1, GFRA1, GJB2, GJB6, GNA13, GPC3, GPI, GPNMB, GPR35, GRIA1, GRIN2B, GSDMD, GSK3B, GSN, GSTM1, GSTM5, GSTP1, GSTT1, GTF2A2, GTF2I, GTSE1, GUSB, H2AX, HACL1, HDAC4, HDAC9, HES1, HIF1A, HMBS, HMCN1, HMGB1, HMGCS2, HMGN3, HMMR, HNRNPA2B1, HNRNPAB, HNRNPH1, HNRNPK, HOOK1, HRAS, HSD17B4, HSPA1L, HSPA5, HSPB3, ICAM1, IDH2, IER3, IFI30, IFNA1, IFNG, IGFBP4, IGFBP6, IKBKB, IL10, IL12A, IL12B, IL13RA2, IL17RB, IL18, IL1B, IL1R1, IL1RN, IL6, INSIG1, IP6K1, IRF3, IRF5, IRF7, IRF8, ISG15, ITGA1, ITGA2, ITGAL, ITGAM, ITGB1, ITGB1BP1, ITGB5, ITGB6, ITIH2, ITM2B, JUN, KCNJ16, KCNK3, KCNMA1, KDM4B, KEAP1, KIF3A, KIT, KLK3, KRAS, KRT13, KRT18, KRT19, KRT23, KRT7, LAMA2, LAMP2, LASP1NB, LBP, LCP2, LDHA, LDLR, LGALS4, LIFR, LIG1, LILRB4, LINGO3, LITAF, LOX, LRP5, LRP6, LTBP2, LUM, MAD2L1, MADD, MAP1LC3B, MAP2K1, MAP2K3, MAP2K4, MAP3K1, MAP3K14, MAP3K2, MAP3K5, MAP3K7, MAPK1, MAPK13, MAPK14, MAPK3, MAPK8, MAPK9, MAPKAPK5, MAPRE1, MAPRE3, MAPT, MARVELD1, MATK, MATN2, MCL1, MDM2, MED1, MED13L, MED4, MELK, MEN1, METRN, MFAP5, MFN2, MGMT, MICB, MLEC, MLKL, MMP1, MMP10, MMP16, MMP17, MMP2, MMP3, MMP9, MOK, MPHOSPH6, MPP3, MPZL2, MRC1, MRPL40, MRPL57, MRPS15, MRPS18B, MSMO1, MT1E, MT2A, MTOR, MUC16, MYC, MYO5A, NAMPT, NANOG, NAT1, NAV3, NCAPG, NCOA1, NCOA3, NDUFA1, NDUFA13, NDUFA3, NDUFB2, NDUFB7, NDUFS4, NDUFS8, NDUFV1, NES, NEUROD4, NFE2L2, NFKB1, NFKB2, NFKBIA, NGF, NKAIN1, NME1, NME4, NMRK2, NOD1, NOS3, NOTCH1, NPM1, NPY, NR1I2, NRAS, NRP1, NUDT12, NUDT15, NUDT4, NUPR1, NUS1, NUSAP1, OAT, OGG1, OGN, OLFML3, OSBPL10, OSMR, OSR2, OXT, P2RX4, PADI2, PAPLN, PARP1, PAWR, PCCA, PCCB, PCNA, PCOLCE, PDK1, PDPK1, PECAM1, PERP, PHGDH, PI3, PIK3C2A, PKD2, PKLR, PKM, PKP2, PLA2G2A, PLA2G2D, PLCE1, PLCL1, PLIN2, PLK1, PLK4, PLPP1, PLPP2, PMP22, POLK, POMZP3, POR, POSTN, POU5F1, PPIB, PPP1CB, PPP1R12A, PPP1R9A, PPT1, PRC1, PRDM1, PRDM4, PRDX2, PRKCD, PRKCE, PROM1, PRRG4, PSAP, PSMA4, PSMB1, PSMB6, PSMB9, PTEN, PTGER4, PTGES3, PTGS2, PTK6, PTPN13, PTPN7, PTTG1, QRICH1, QSOX1, RAB34, RAC1, RAD23A, RAF1, RAMP1, RAPGEF5, RARB, RB1, RBBP9, RBP1, RELA, RFC5, RFX5, RFXANK, RHOT2, RIPK2, RIPK3, RNF19A, ROCK1, RPL10, RPL22L1, RPL23A, RPLP1, RPS6KB1, RRM2, RRM2B, RS1, RSRP1, RTKN, RUVBL2, S100A4, S100P, SCG5, SCUBE2, SDC2, SELP, SERPINB2, SERPINE1, SERPINF1, SGCB, SGK1, SH2D2A, SH3BP2, SIGMAR1, SIRT1, SIRT2, SIRT6, SIRT7, SKIC8, SKP2, SLC12A2, SLC12A5, SLC1A1, SLC1A2, SLC1A3, SLC22A3, SLC22A7, SLC25A4, SLC28A2, SLC31A1, SLC67A1, SLC6A20, SLC9A1, SMAD3, SMC3, SMOC1, SNAPC1, SNED1, SNRNP25, SNRPA1, SNX10, SOD2, SOX2, SP140, SPARC, SPINT2, SPOCK1, SPOCK2, SREBF1, SRGN, SRI, SRPRA, SRXN1, STAT3, STC1, STIP1, STMN1, STRA6, SUB1, SUCLA2, SULT2A1, TAC1, TACC3, TACR1, TACR2, TAP1, TDG, TERT, TFAP2A, TFAP2C, TFF1, TFPI2, TGFBI, THBD, THNSL2, THY1, TIA1, TIMM13, TIMM22, TIMP1, TIMP4, TJP3, TK1, TLR1, TLR2, TLR3, TLR4, TLR5, TLR6, TLR7, TLR8, TMEM134, TMEM135, TMEM168, TMEM176A, TMEM243, TMEM59, TNC, TNF, TNFAIP3, TNFRSF10A, TNFRSF10B, TNFRSF1A, TNFRSF21, TNFRSF25, TNFRSF8, TNFRSF9, TNFSF10, TNFSF13, TNFSF13B, TNP2, TOP1, TOP2A, TP53, TPD52, TRADD, TRAF1, TRAF2, TRAF3, TRAF4, TRAF5, TRIM2, TRIM68, TRIOBP, TRPC3, TSC22D3, TSNAX, TUBB, TYMP, TYMS, UBE2L6, UCHL1, UCHL5, UGT1A1, UMPS, UNG, UROD, USP5, VAMP8, VCAM1, VCAN, VCL, VEGFA, VEGFC, VEGFD, VIM, VIT, WDR35, WIF1, WNT3, WNT3A, WNT4, WRAP73, WSB2, XBP1, XIAP, XPO1, XRCC5, YWHAQ, YWHAZ, ZEB1, ZFP36L2, ZNF552, ZRANB2
Column: Table1.XLS-CTD-ABCB1
Caption: Click here for additional data file

Genes (92): ABCB1, ADAM17, ADORA1, ADORA2A, ADORA2B, ADORA3, AGTR1, AURKA, AURKB, AURKC, BCL2L1, BRAF, CALCRL, CAPN1, CAPN2, CBX7, CCKAR, CCR5, CDK4, CFD, CHRM1, CSNK1A1, CTSB, CTSE, CXCR2, CYP3A4, DYRK1A, EDNRA, EDNRB, EGFR, EIF4A1, EPHB4, ERBB2, F11, F2R, F7, FAP, FLT3, GCK, GHRHR, HDAC1, HDAC6, HRAS, HSP90AA1, HSP90AB1, HTR2C, IMPDH2, IRAK4, ITK, KLK3, MAP2K1, MAP3K14, MAPK14, MAPK8, MERTK, MET, MMP13, MMP14, MMP2, MMP8, MMP9, NAMPT, NR3C1, OPRD1, PDE10A, PDE2A, PDE4B, PDPK1, PGA5, PGC, PIK3CB, PIK3CD, PIK3CG, PRKCA, PRKCH, PRKCQ, PSMB10, PSMB5, PSMB8, PSMB9, PTPA, PYGL, RET, SLC33A1, SOAT2, SYK, TACR2, TMIGD3, TNF, TRAP1, TRPV4, TUBB3
Column: Table1.XLS-SwissTargetPrediction-Common_name
Caption: Click here for additional data file

Genes (7): GHRHR, ITGB3, KIF11, SLCO1B1, SLCO1B3, TUBB, TUBB3
Column: Table1.XLS-Binding_DB-EGFR
Caption: Click here for additional data file

Genes (6): ADAM10, CTSG, CYP3A4, GPR35, NR2F2, RORA
Column: Table1.XLS-TargetNet-DNMT1
Caption: Click here for additional data file

Paper: PMC9727555
